Paper: PMC9092499
Gene lists read by software from the paper's tables and supplementary files (Rummagene). Names were converted to human gene symbols, whatever the organism studied; row order is not kept.

Column: fphar-13-871560.nxml--Species
Caption: also reported (Scher et al., 2007; Sundaresan et al., 2008; Iwahara et al., 2012) (**Table 1**)  The characteristic of mammalian SIRTsSIRT1SIRT2SIRT3SIRT4SIRT5SIRT6SIRT7
Genes (7): SIRT1, SIRT2, SIRT3, SIRT4, SIRT5, SIRT6, SIRT7
